Paper: PMC8004052
Source: Rummagene, which extracts columns of genes from supplementary tables. Genes are given as human symbols even where the study used another organism, and not in the table's order.

Column: pharmaceutics-13-00419.nxml--No
Caption: Thermo Fisher, Germany, at 100 rpm. The maximum extrusion temperature can be seen in **Table 1**  Scale-up trials of theophylline–nicotinamide (THL-NIC) cocrystals by investigating the effect of critical process parametersF1F2F3F4F5F6F7F8
Genes (6): ATP5PF, F2, F3, F5, F7, F8
